Gene lists read by software from the paper's tables and supplementary files (Rummagene). Names were converted to human gene symbols, whatever the organism studied; row order is not kept.

Genes (6): KDM2B, KDM4A, KDM4B, KDM5A, KDM5B, KDM6B
Column: genes-10-00033.nxml--JmjC_Histone_Demethylase
Caption: enzymes (specifically KDM6B, KDM5A, KDM5B, KDM4A, KDM4B, and KDM2B) in regulating the senescence phenotype (**Table 1**)  Jumonji C (JmjC) histone demethylases play a role in inducing and suppressing cellular senescenceKDM6BKDM5BKDM5AKDM4AKDM4BKDM2B

Paper: PMC6356615
